Paper: PMC9297684
Gene lists read by software from the paper's tables and supplementary files (Rummagene). Names were converted to human gene symbols, whatever the organism studied; row order is not kept.

Column: bsr-42-bsr20212064.nxml--Gene
Caption: We list the common genes and potential genes from treatment of atherosclerosis (**Table 1**)  Potential therapeutic targets for atherosclerosis revealed by sequencingTCF7CCR9SOX4CXCR4IFNGFASTYROBPS100A8XCL1TCEA3LEF1 (TCF10)ADTRP
Genes (11): FAS, TCEA3, S100A8, SOX4, TYROBP, IFNG, TCF7, CCR9, ADTRP, CXCR4, XCL1
